Paper: PMC11273374
Source: Rummagene, which extracts columns of genes from supplementary tables. Genes are given as human symbols even where the study used another organism, and not in the table's order.

Column: antioxidants-13-00814.nxml-Table_1-Genes
Genes (10): MT-ATP6, PGD, SOD1, SIRT3, MT-ND1, LDHA, SLC2A1, MT-CO3, HIF1A, AKT1
